Paper: PMC11538605
Gene lists read by software from the paper's tables and supplementary files (Rummagene). Names were converted to human gene symbols, whatever the organism studied; row order is not kept.

Column: in-24-e36-s002.xls-in-24-e36-s002-Unnamed_1
Genes (14): PXT1, NKX3-1, H2BC3, CNKSR1, ANOS1, FN1, LAMB3, HBG1, RASD1, CCIN, DDX11, CEP295NL, BICDL2, CARD14

Column: in-24-e36-s003.xls-in-24-e36-s003-Unnamed_1
Genes (15): NRXN1, OTX1, PTPRN2, CACNB4, STAC, GLI3, TRIM71, XKR3, CD300H, ALPK2, SLC12A1, TEK, EFNA5, CDCA5, CNKSR3
